Paper: PMC10273194
Source: Rummagene, which extracts columns of genes from supplementary tables. Genes are given as human symbols even where the study used another organism, and not in the table's order.

Column: lqad055.nxml--PROMISE-Cox
Genes (5): C11orf91, CBX3, CSMD1, MYO1G, PCMT1
